Paper: PMC4046658
Gene lists read by software from the paper's tables and supplementary files (Rummagene). Names were converted to human gene symbols, whatever the organism studied; row order is not kept.

Column: 12864_2012_5543_MOESM4_ESM.xls-Sheet1-Unnamed_2
Caption: expression levels of genome-wide transcripts in livers were determined by tag based RNA-Seq for **4**  Additional file 4: Table S2: Transcripts significantly associated with blood lipids and its eQTL. (XLS 163 KB)
Genes (518): CELSR2 VPS45 TP53BP1 C1QBP BLCAP ISOC2 EHHADH PTGES3 TUBA8 SELENOM RDH11 PATJ MORF4L1 PAK1IP1 GPX3 IGSF1 ADRB1 ZPR1 LITAF ORM1 SERPING1 TBCEL DOCK6 LYAR RAP1GAP GOLT1B NRG4 GNE TUT4 ELK1 MDFIC PPOX GPR176 UFM1 PAFAH1B1 GLRX ALG14 BET1 ENY2 CAPN3 PTGFRN UBE2N PDGFC APEX1 RIOK2 ARPC4 HECW2 DBNDD2 AP2B1 TAF9 ZCCHC8 COX5A RFNG EXOSC1 RBM8A USP10 OSBPL9 CLDN15 PCK1 SEC23A SRSF3 FRMPD1 SNX27 BHMT2 WWC1 TRAPPC13 VAV3 GNGT1 RTCB TBC1D1 SDC2 PDIA4 TMEM220 MAP1LC3B TMED7 NSUN2 ATP5PO GALNT10 MGAT1 RANGAP1 KCNMA1 IRS2 DAPK1 SLC66A2 ATRX BEGAIN ATP5F1D FUT8 TMEM63B MLC1 PEMT BPHL ZNF77 DERL2 NSDHL TLR2 CYP3A4 KLHL3 RPS6KA1 SEPHS2 PC SUCNR1 ZFP90 TMEM50A NDUFA1 UFD1 PEDS1 CDYL PLIN3 GCKR MIS12 FAM131C MBOAT7 GADD45G ST3GAL6 AGXT CTIF PPP2R3A LCN2 TNC KMT2E PTN RNF144A APTX GMPR SRSF5 RBM15 OTUB1 AGPAT3 NECTIN3 HNRNPR UBE4B SAA1 EIF3C OVGP1 PCBD2 CDS2 SH3BP5L CYP2B6 PSMG2 RUVBL1 GSK3B PUS7 KHSRP H6PD CYP4F3 SSX2IP UBE2S HIGD2A GGNBP2 NUCB2 TMEM139 FCGR3B PBK CZIB CLCN3 AGFG1 PTPRD PGLYRP2 SIK3 RABEP1 PHGDH RBM19 ACADVL MRPS11 SEC61A1 SLC4A1AP CBX5 GSTT1 LAMTOR2 MLEC PRKAG2 RENBP SPCS3 HIBCH ZDHHC6 ABCE1 NSMAF P4HB B4GALT7 RNF14 LMAN2L GIGYF2 PTER CFL1 CYLD RPL9 DNAJC10 CHPF HIF1AN FGFR1 PCBD1 MON1A CYP7A1 TUBB CEBPB TEX261 SERPINA4 EAF1 SPTLC2 NFX1 DNAJB12 RGS14 CYP7B1 IDH3A SLC25A30 FAR1 KLKB1 TRMT112 LARS1 FKBP10 FADS6 LAMB3 WWTR1 FASN SOAT1 FBP1 COX6B1 TSKU FIGNL1 PIK3C3 PSMA4 NCALD PRDM10 FUOM PRPS1 LGALS9 DHRS11 LHFPL6 SMPDL3B ESD MIEF2 VAPA UBQLN1 CMPK1 CPT1A CDH7 YIPF6 DNAJB11 GPC4 ALG3 SZRD1 PSMD7 DOCK8 SKA3 THRSP CORO1C TOR3A PPP1R3B FYRD1 ABCD3 SFT2D2 UQCRQ WDR46 MRPL34 ABCF1 HADHA SORBS3 CDC25B TAF12 LRRFIP2 EIF2AK2 C12orf57 GPD1L SLC17A1 HSD11B1 PLIN2 FZD5 ERG28 DHRS4 HHIP ITIH4 CYP8B1 MGAM SLC25A47 CYP27B1 SEC14L3 HTATIP2 SMYD4 TMED5 AKT1 TM7SF2 GBF1 PTPN2 HLA-C ABCB1 NNMT GMPPB TSPAN31 SLC38A3 CNFN RPL3 CANX CRK BACH1 ABHD5 TMEM263 MICOS13 GLMP AGL RAD51D UBAP2L GK CYP51A1 CNOT2 CHRM1 HNRNPA2B1 OGA CES2 HBS1L TRAPPC6A UTP23 PSEN1 PFKFB3 SRP19 ABCA8 SAR1A MPHOSPH6 PAICS TTC38 SCO1 SEC62 CCL16 ST3GAL4 EIF2B1 RPL36 METTL9 TMEM53 ALDOB ATF4 SECISBP2L MORF4L2 INVS ICAM3 TMT1A MT-CYB AOX1 MOGAT1 SOCS2 HPGDS DPCD VEZT JPT1 METTL26 DIPK2A SERPINA3 CCDC25 HSPA5 NME1 ABCC2 TMX2 SGMS1 CRELD1 TRAM2 NF1 GOPC MXI1 SLC2A8 COMMD10 CALD1 PIGH MXD1 PDZK1IP1 NSF TP63 EI24 CCDC86 PPA1 PALMD SREK1 ACAD11 ANAPC7 OLA1 TUBB4B NOP58 COPZ2 CMKLR2 HRG AVEN DECR1 UBA5 FKBP4 SURF4 B4GALT6 FKBP7 ABHD10 STARD6 PRPF40A ZNF354A NHLRC2 IDI1 C17orf100 C2CD4A GNL3 MCCC1 GTF2H5 ADAM12 NOL4 FAHD1 DDX5 RNF121 KPNA4 ABLIM3 SLC38A1 ASF1B EXOSC5 LMAN1 SYNCRIP MOB4 GDPD2 RELL1 STAT1 ERLIN1 TIMM21 SSR1 AGMAT WDR43 VSIG4 ENTPD5 PDE4DIP NOCT RHBDL1 HCLS1 SERP2 MAN2A2 CUL9 ITIH2 MCOLN2 CYTH4 HSPBP1 KMT5B BNIP1 DERL1 DGAT2 F9 PLEKHA8 PPP1R14B CD247 GPT2 CLEC2B RBM12B CYCS BAIAP2L2 FKBP1B CRP INHBA TOP3B ABCC6 GSE1 RAB1A EPAS1 TYW2 ANK3 HMGN4 HIBADH CDC40 AK3 ACSM3 MAPK6 AARS1 FBXW7 SLC38A7 MANSC1 RABAC1 IFT20 GPATCH3 PSMA3 KLHDC10 NANOS1 XPO7 MIOX TIMM23 PLD3 CISH GAR1 MFSD2A SLC5A6 COPS7A BPNT2 GPATCH4 ANAPC16 TM9SF2 MRPL24 TRAF3IP3 CIDEB PID1 NPC2 CCNL1 PCDHB3 MRPL58 TCP11 TPP1 SRBD1 FGD2 CLPP XBP1 C20orf96 AMDHD1 YTHDC2 APOA4 MRPL19 HS3ST6 CYB5R4 MADCAM1 SCD ACSL1 CYP2A13 TM9SF3 ALDH16A1 SLC27A4 PRPSAP2 ALMS1 ENSA CYP4X1 IFNGR1 UQCRFS1 CYP4V2 SCARA3
